Paper: PMC9307320 (part 24 of 25)
Source: Rummagene, which extracts columns of genes from supplementary tables. Genes are given as human symbols even where the study used another organism, and not in the table's order.

Column: si_table_5_ddac043.xlsx-T-cell-gene
Caption: AMD (n = 9) and control (n = 10) donors across each cell population (**Supplementary Material, Table S5**)  Click here for additional data file
Genes (1448): AAK1, ABCF1, ABHD17A, ACAP1, ACTB, ACTG1, ACTN4, ACTR2, ACTR3, ADAR, ADGRE5, ADSS2, AFF4, AHI1, AHNAK, AHSA1, AKAP13, AKAP17A, AKAP9, AKIRIN1, AKNA, ALG13, ALOX5AP, AMD1, ANAPC16, ANKRD11, ANKRD12, ANKRD37, ANKRD44, ANP32B, ANP32E, ANXA1, ANXA11, ANXA2, ANXA5, ANXA6, AOAH, AP2B1, APBB1IP, APMAP, APOBEC3G, APOL6, APRT, ARAP2, AREG, ARF1, ARF4, ARF6, ARGLU1, ARHGAP30, ARHGAP9, ARHGDIA, ARHGDIB, ARHGEF1, ARID1B, ARID4A, ARID4B, ARID5A, ARID5B, ARIH1, ARL4A, ARL4C, ARL6IP1, ARL6IP5, ARLN, ARMCX3, ARPC1B, ARPC2, ARPC3, ARPC5, ARPP19, ARRDC3, ASH1L, ATF3, ATF4, ATF7IP, ATG12, ATG2A, ATM, ATOSA, ATP1A1, ATP1B3, ATP2B1, ATP5F1B, ATP5F1D, ATP5F1E, ATP5IF1, ATP5MC2, ATP5MC3, ATP5ME, ATP5MF, ATP5MG, ATP5MJ, ATP5MK, ATP5PD, ATP6V0E1, ATP6V1G1, ATRX, ATXN1, AUTS2, B2M, B4GALT1, BACH1, BAX, BAZ1A, BAZ1B, BBLN, BBX, BCAS2, BCL11B, BCL2, BCL2L11, BCLAF1, BDP1, BHLHE40, BICDL1, BIN2, BIRC2, BIRC3, BLTP1, BOD1L1, BPTF, BRAF, BRD1, BRD2, BRD4, BRD7, BRD9, BST2, BTF3, BTG1, BTG2, BTG3, BTN3A2, BUB3, BUD31, BZW1, C11orf58, C12orf57, C12orf75, C19orf53, C6orf62, C9orf78, CACYBP, CALM1, CALM2, CALM3, CALR, CANX, CAP1, CAPZA1, CAPZB, CARD16, CASP4, CASP8, CAST, CBLB, CBX3, CCDC186, CCDC59, CCDC85B, CCDC88C, CCL3, CCL4, CCL4L2, CCL5, CCND2, CCNH, CCNI, CCNL1, CCNT1, CCR7, CCSER2, CCT3, CCT4, CCT6A, CD164, CD2, CD247, CD37, CD3D, CD3E, CD3G, CD44, CD46, CD47, CD48, CD52, CD53, CD55, CD63, CD69, CD7, CD70, CD74, CD79A, CD81, CD83, CD8A, CD8B, CD96, CD99, CDC37, CDC42, CDC42EP3, CDC42SE1, CDC42SE2, CDK12, CDK13, CDK17, CDK2AP2, CDKN1A, CDKN1B, CDV3, CEBPB, CEBPD, CEBPZ, CELF2, CEMIP2, CENPC, CEP350, CFL1, CFLAR, CGGBP1, CHCHD10, CHCHD2, CHD1, CHD2, CHD4, CHMP1B, CHORDC1, CIAO2B, CIB1, CIRBP, CIRSR, CITED2, CLDND1, CLEC2B, CLEC2D, CLIC1, CLINT1, CLK1, CLU, CMC1, CNBP, CNN2, CNOT2, CNOT6L, CNTRL, COMMD6, COPA, COPE, COPS9, CORO1A, COTL1, COX17, COX20, COX4I1, COX5B, COX6A1, COX6B1, COX6C, COX7A2, COX7B, COX7C, COX8A, COXFA4, CREBRF, CREM, CRIP1, CRTAM, CRYBG1, CSDE1, CSNK1A1, CSNK1D, CSRNP1, CST7, CSTB, CTNNB1, CTSC, CTSS, CTSW, CUL3, CUTA, CWC25, CWF19L2, CXCL2, CXCR4, CXCR6, CYBA, CYCS, CYLD, CYRIB, CYTH1, CYTIP, DAD1, DAZAP2, DBI, DCTN6, DDIT3, DDIT4, DDT, DDX17, DDX18, DDX21, DDX24, DDX27, DDX3X, DDX3Y, DDX46, DDX5, DDX6, DEK, DENND4A, DHRS7, DHX36, DIAPH1, DIP2A, DNAJA1, DNAJA4, DNAJB1, DNAJB14, DNAJB4, DNAJB6, DNAJB9, DNAJC1, DNAJC21, DNAJC8, DNTTIP2, DOCK10, DOCK8, DOK2, DRAP1, DSTN, DUSP1, DUSP2, DUSP4, DUSP5, DYNC1H1, DYNLL1, DYNLL2, EDF1, EEF1A1, EEF1B2, EEF1D, EEF2, EFHD2, EGR1, EID1, EIF1, EIF1AX, EIF1B, EIF2S2, EIF3A, EIF3E, EIF3F, EIF3G, EIF3H, EIF3J, EIF3K, EIF3M, EIF4A2, EIF4A3, EIF4B, EIF4G2, EIF5, EIF5A, EIF5B, ELF1, ELL2, ELOB, ELOVL5, EMB, EMD, EML4, EMP3, ENC1, ENO1, ENSA, ENY2, EP300, EPAS1, EPB41, EPC1, EPS15, ERN1, ERO1B, ERP29, ETF1, ETS1, EVI2A, EVI2B, EVL, EWSR1, EZR, FABP5, FAM107B, FAM133B, FAM177A1, FAU, FBXO34, FBXW7, FCGR3A, FCMR, FGFR1OP2, FKBP4, FKBP5, FLNA, FMNL1, FNBP1, FNBP4, FOS, FOSB, FOSL2, FOXN3, FOXP1, FRG1, FRMD4B, FTH1, FTL, FUS, FXR1, FXYD5, FYB1, FYN, G0S2, G3BP1, G3BP2, GABARAPL1, GABARAPL2, GADD45A, GADD45B, GAPDH, GATA3, GBP2, GBP5, GCC2, GGA2, GHITM, GIMAP4, GIMAP7, GLIPR1, GLS, GLUL, GMFG, GNAI2, GNAI3, GNAS, GNB1, GNG2, GNG5, GNL3, GNLY, GNPTAB, GOLGA4, GOLGB1, GPBP1, GPCPD1, GPR171, GPR174, GPR183, GPR65, GPRIN3, GPSM3, GPX4, GRB2, GSPT1, GSTK1, GSTP1, GTF2B, GTF3A, GUK1, GYPC, GZMA, GZMB, GZMH, GZMK, GZMM, H1-10, H1-2, H1-4, H2AC20, H2AJ, H2AX, H2AZ1, H2AZ2, H3-3A, H3-3B, H4C3, HAPSTR1, HBP1, HCLS1, HCST, HECA, HELB, HERPUD1, HEXIM1, HIF1A, HIGD2A, HINT1, HIPK1, HLA-A, HLA-B, HLA-C, HLA-DMA, HLA-DPA1, HLA-DPB1, HLA-DQA1, HLA-DQB1, HLA-DRA, HLA-DRB1, HLA-DRB5, HLA-E, HLA-F, HMGB1, HMGB2, HMGN1, HMGN2, HNRNPA0, HNRNPA1, HNRNPA2B1, HNRNPA3, HNRNPAB, HNRNPC, HNRNPD, HNRNPDL, HNRNPF, HNRNPH1, HNRNPH3, HNRNPK, HNRNPL, HNRNPM, HNRNPR, HNRNPU, HNRNPUL1, HOPX, HP1BP3, HSP90AA1, HSP90AB1, HSP90B1, HSPA1A, HSPA1B, HSPA4, HSPA5, HSPA6, HSPA8, HSPA9, HSPB1, HSPD1, HSPE1, HSPH1, ICAM3, ICOS, ID2, IDI1, IDS, IER2, IER5, IER5L, IFI16, IFITM1, IFITM2, IFITM3, IFNG, IFNGR1, IFRD1, IK, IKZF1, IKZF3, IL10RA, IL2RB, IL2RG, IL32, IL6ST, IL7R, ILF3, INPP5D, INSIG1, INTS6, IQGAP1, IQGAP2, IRF1, IRF2BP2, IRF4, ISCA1, ISCU, ISG15, ISG20, ITGA4, ITGAL, ITGB1, ITGB2, ITK, ITM2A, ITM2B, ITSN2, IVNS1ABP, JAK1, JCHAIN, JMJD1C, JMJD6, JMY, JOSD1, JPT1, JTB, JUN, JUNB, JUND, KANSL1, KAT6A, KDM2A, KDM5A, KDM6B, KHDRBS1, KIF21A, KIF2A, KIF5B, KLF2, KLF3, KLF6, KLRB1, KLRD1, KMT2A, KMT2C, KMT2E, KPNA2, KPNA4, KPNB1, KRAS, KRR1, KRT10, KTN1, LAG3, LAMTOR4, LAMTOR5, LAPTM5, LBH, LBR, LCK, LCP1, LDHA, LDHB, LEPROTL1, LGALS1, LIMD2, LITAF, LMNA, LMO4, LNPEP, LPIN2, LRRFIP1, LSM8, LSP1, LTB, LUC7L, LUC7L3, LY6E, LY9, LYAR, LYST, MACF1, MAF, MANF, MAP1LC3B, MAP3K2, MAP3K8, MAP4K4, MAPK1, MAPK1IP1L, MAPRE2, MARCKSL1, MAT2A, MBNL1, MBP, MCL1, MDM4, MECP2, MED10, MED4, MEF2C, METAP2, METRNL, MGP, MIA3, MIDEAS, MIDN, MIER1, MIF, MKNK2, MOB1A, MOB4, MORF4L1, MORF4L2, MPHOSPH8, MRFAP1, MRPL1, MRPL18, MRPL33, MRPL57, MRPS6, MS4A1, MSN, MT-ATP6, MT-ATP8, MT-CO1, MT-CO2, MT-CO3, MT-CYB, MT-ND1, MT-ND2, MT-ND3, MT-ND4, MT-ND4L, MT-ND5, MT-ND6, MT2A, MTCH1, MTDH, MTPN, MXD1, MYADM, MYBL1, MYCBP2, MYH9, MYL12A, MYL12B, MYL6, MYLIP, MZT2A, MZT2B, N4BP1, N4BP2L2, NAA50, NABP1, NACA, NAMPT, NAP1L1, NAP1L4, NASP, NCOA2, NCOA3, NCOR1, NCOR2, NDFIP1, NDUFA1, NDUFA11, NDUFA13, NDUFA2, NDUFA3, NDUFB1, NDUFB11, NDUFB2, NDUFB4, NDUFB8, NDUFS5, NEDD8, NEDD9, NEU1, NFAT5, NFE2L2, NFKB1, NFKB2, NFKBIA, NFKBIZ, NHERF1, NIBAN1, NIPBL, NKG7, NKTR, NOL7, NONO, NOP10, NOP53, NOP56, NOP58, NPM1, NR3C1, NR4A1, NR4A2, NR4A3, NRDC, NSA2, NSD3, NSMCE3, NT5C3A, NUCB2, NUCKS1, NUCLEOLIN, NUDC, NUDT4, NUFIP2, NUP98, OAZ1, OCIAD1, ODC1, ODF2L, OFD1, OGA, OGT, OPTN, ORAI1, ORMDL1, OSBPL8, OST4, OTULIN, P2RY10, P2RY8, PA2G4, PABPC1, PABPC4, PAFAH1B1, PAG1, PAIP2, PAK2, PAPOLA, PARK7, PARP14, PARP8, PAXBP1, PAXX, PBXIP1, PCBP1, PCBP2, PCM1, PCNP, PCSK7, PDCD1, PDCD4, PDCL3, PDE3B, PDE4B, PDE4D, PDE7A, PDIA3, PDIA6, PEBP1, PELI1, PER1, PFDN5, PFKFB3, PFN1, PGK1, PHACTR1, PHF1, PHF20, PHF20L1, PHF3, PHIP, PHLDA1, PIK3IP1, PIK3R1, PIM1, PIM3, PIP4K2A, PITHD1, PITPNC1, PJA2, PLAAT4, PLAC8, PLCG2, PLEK, PLEKHA2, PLIN2, PMAIP1, PNISR, PNN, PNPLA8, PNRC1, PNRC2, POLR1D, POLR2A, POLR2K, POLR2L, POLR3E, POMP, PPDPF, PPHLN1, PPIA, PPIB, PPIG, PPIL4, PPM1K, PPP1CB, PPP1R10, PPP1R12A, PPP1R15A, PPP1R15B, PPP1R2, PPP2CA, PPP2R5C, PPP4R2, PPP4R3A, PRDM1, PRDM2, PRDX1, PRDX2, PRDX6, PRELID1, PRF1, PRKACB, PRKAR1A, PRKAR2A, PRKCB, PRKCH, PRKX, PRMT2, PRMT9, PRNP, PRP4K, PRPF38B, PRPF40A, PRRC2B, PRRC2C, PSAP, PSIP1, PSMA1, PSMA3, PSMA7, PSMB1, PSMB9, PSMD8, PSME1, PSME2, PSME4, PTBP3, PTGDS, PTGER4, PTGES3, PTMA, PTP4A1, PTP4A2, PTPN1, PTPN2, PTPN22, PTPN4, PTPN7, PTPRC, PURA, PYHIN1, R3HDM2, RAB11FIP1, RAB14, RAB21, RAB27A, RAB8B, RAB9A, RABAC1, RABGAP1L, RAC1, RAC2, RACK1, RAD21, RALGAPA1, RAN, RANBP2, RAP1A, RAP1B, RAP2B, RASA2, RASGEF1B, RASGRP1, RASSF5, RB1CC1, RBBP6, RBIS, RBL2, RBM25, RBM3, RBM33, RBM38, RBM39, RBM5, RBM6, RBM8A, RBMX, RBX1, RCAN3, REEP5, REL, RESF1, REV3L, RFC1, RGCC, RGS1, RGS2, RHOA, RHOB, RHOH, RICTOR, RILPL2, RIOK3, RIPOR2, RNF115, RNF125, RNF145, RNF149, RNF168, RNF19A, RNF213, RNF7, RNMT, RNPS1, RO60, ROCK1, ROMO1, RORA, RPL10, RPL10A, RPL11, RPL12, RPL13, RPL13A, RPL14, RPL15, RPL17, RPL18, RPL18A, RPL19, RPL21, RPL22, RPL22L1, RPL23, RPL23A, RPL24, RPL26, RPL27, RPL27A, RPL28, RPL29, RPL3, RPL30, RPL31, RPL32, RPL34, RPL35, RPL35A, RPL36, RPL36A, RPL36AL, RPL37, RPL37A, RPL38, RPL39, RPL4, RPL41, RPL5, RPL6, RPL7, RPL7A, RPL7L1, RPL8, RPL9, RPLP0, RPLP1, RPLP2, RPS10, RPS11, RPS12, RPS13, RPS14, RPS15, RPS15A, RPS16, RPS17, RPS18, RPS19, RPS2, RPS20, RPS21, RPS23, RPS24, RPS25, RPS26, RPS27, RPS27A, RPS27L, RPS28, RPS29, RPS3, RPS3A, RPS4X, RPS4Y1, RPS5, RPS6, RPS7, RPS8, RPS9, RPSA, RRBP1, RSBN1, RSBN1L, RSF1, RSL1D1, RSL24D1, RSRC2, RSRP1, RTF1, RTN4, RTRAF, RUNX3, RWDD1, RYBP, S100A10, S100A11, S100A4, S100A6, S1PR4, SACM1L, SAFB2, SAMD3, SAMD9, SAMSN1, SAP18, SAR1A, SARAF, SAT1, SATB1, SBDS, SC5D, SCAF11, SCAND1, SDCBP, SEC14L1, SEC61B, SEC61G, SEC62, SELENOK, SELENOS, SELENOT, SELENOW, SEM1, SEMA4D, SEPTIN6, SEPTIN7, SEPTIN9, SERBP1, SERF2, SERINC1, SERINC3, SERP1, SERPINB1, SERPINB9, SERTAD1, SET, SETD2, SETX, SF1, SF3B1, SF3B2, SF3B5, SF3B6, SFPQ, SH2D1A, SH2D2A, SH3BGRL, SH3BGRL3, SH3GLB1, SH3KBP1, SHOC2, SIK3, SIRT7, SKAP1, SKIL, SKP1, SLA, SLA2, SLBP, SLC20A1, SLC25A3, SLC25A5, SLC25A6, SLC2A3, SLC38A1, SLC38A2, SLC3A2, SLC4A7, SLC5A3, SLC7A5, SLFN12L, SLFN5, SLTM, SLU7, SMAP2, SMARCA2, SMARCA5, SMC3, SMC4, SMC5, SMCHD1, SMDT1, SMG1, SNRK, SNRNP200, SNRNP70, SNRPB, SNRPB2, SNRPD2, SNRPD3, SNRPF, SNRPG, SNU13, SNX6, SOCS1, SOCS3, SOD1, SOD2, SON, SORL1, SP100, SP110, SP140, SPAG9, SPARCL1, SPCS1, SPCS2, SPCS3, SPEN, SPN, SPOCK2, SPON2, SPTAN1, SPTY2D1, SQSTM1, SRGN, SRP14, SRP19, SRP54, SRRM1, SRRM2, SRSF10, SRSF11, SRSF2, SRSF3, SRSF4, SRSF5, SRSF6, SRSF7, SRSF9, SS18L2, SSB, SSBP1, SSR2, SSR3, SSR4, ST13, ST3GAL1, STAG2, STARD7, STAT3, STAT4, STIP1, STK10, STK17A, STK17B, STK4, STOM, STRAP, SUB1, SUGT1, SUMO1, SUMO2, SUPT5H, SURF4, SVIP, SYAP1, SYF2, SYNCRIP, SYNE1, SYNE2, SYNRG, SYTL3, TACC1, TAF15, TAF1D, TAF7, TAGAP, TAGLN2, TANK, TAOK3, TAPBP, TAX1BP1, TBCA, TC2N, TCEA1, TCF25, TCF4, TCP1, TENT4B, TENT5C, TERF1, TERF2IP, TES, TET2, TGFB1, TGFBR2, TGIF1, TGOLN2, THRAP3, TIGIT, TIMP1, TIPARP, TLE4, TLE5, TLN1, TM9SF3, TMA7, TMBIM6, TMEM165, TMEM258, TMEM259, TMEM50A, TMEM59, TMF1, TMSB10, TMSB4X, TMX4, TNFAIP3, TNFAIP8, TNFRSF1B, TNFRSF9, TNFSF9, TNRC6B, TOB1, TOMM20, TOMM7, TOP1, TOPORS, TOX4, TPI1, TPM3, TPM4, TPR, TPT1, TRA2A, TRA2B, TRABD, TRAM1, TRAPPC10, TRAT1, TRIM22, TRIM38, TRIR, TRMT112, TSC22D2, TSC22D3, TSPO, TSPYL1, TSPYL2, TTC14, TTC3, TTN, TUBA1A, TUBA1B, TUBA4A, TUBB4B, TUT4, TUT7, TXN, TXNIP, TYROBP, U2SURP, UBA52, UBALD2, UBB, UBC, UBE2A, UBE2B, UBE2D2, UBE2D3, UBE2H, UBE2I, UBE2K, UBE2S, UBL5, UBR2, UBXN1, UBXN4, UCP2, UFM1, UGP2, UPF2, UPP1, UQCR10, UQCR11, UQCRB, UQCRH, UQCRQ, USP15, USP16, USP34, USP36, USP8, UTRN, UXT, VAMP2, VAMP8, VAPA, VDAC2, VIM, VMP1, VPS13C, VPS37B, VPS4B, WAC, WASF2, WBP11, WIPF1, WNK1, WSB1, WTAP, XBP1, XCL1, XCL2, XRCC5, XRCC6, YBX1, YBX3, YME1L1, YPEL5, YTHDC1, YWHAB, YWHAE, YWHAQ, YWHAZ, YY1, ZBTB1, ZBTB20, ZBTB7A, ZC3H13, ZC3H15, ZC3H18, ZC3HAV1, ZEB2, ZFAND2A, ZFAND5, ZFAND6, ZFC3H1, ZFP36, ZFP36L1, ZFP36L2, ZMYM2, ZNF207, ZNF267, ZNF292, ZNF331, ZNF644, ZNF706, ZRANB2

Column: si_table_5_ddac043.xlsx-T-cell-ensembl_id
Caption: AMD (n = 9) and control (n = 10) donors across each cell population (**Supplementary Material, Table S5**)  Click here for additional data file
Genes (1432): AAK1, ABCF1, ABHD17A, ACAP1, ACTB, ACTG1, ACTN4, ACTR2, ACTR3, ADAR, ADGRE5, ADSS2, AFF4, AHI1, AHNAK, AHSA1, AKAP13, AKAP17A, AKAP9, AKIRIN1, AKNA, ALG13, ALOX5AP, AMD1, ANAPC16, ANKRD11, ANKRD12, ANKRD37, ANKRD44, ANP32B, ANP32E, ANXA1, ANXA11, ANXA2, ANXA5, ANXA6, AOAH, AP2B1, APBB1IP, APMAP, APOBEC3G, APOL6, APRT, ARAP2, AREG, ARF1, ARF4, ARF6, ARGLU1, ARHGAP30, ARHGAP9, ARHGDIA, ARHGDIB, ARHGEF1, ARID1B, ARID4A, ARID4B, ARID5A, ARID5B, ARIH1, ARL4A, ARL4C, ARL6IP1, ARL6IP5, ARLN, ARMCX3, ARPC1B, ARPC2, ARPC3, ARPC5, ARPP19, ARRDC3, ASH1L, ATF3, ATF4, ATF7IP, ATG12, ATG2A, ATM, ATOSA, ATP1A1, ATP1B3, ATP2B1, ATP5F1B, ATP5F1D, ATP5F1E, ATP5IF1, ATP5MC2, ATP5MC3, ATP5ME, ATP5MF, ATP5MG, ATP5MJ, ATP5MK, ATP5PD, ATP6V0E1, ATP6V1G1, ATRX, ATXN1, AUTS2, B2M, B4GALT1, BACH1, BAX, BAZ1A, BAZ1B, BBLN, BBX, BCAS2, BCL11B, BCL2, BCL2L11, BCLAF1, BDP1, BHLHE40, BICDL1, BIN2, BIRC2, BIRC3, BLTP1, BOD1L1, BPTF, BRAF, BRD1, BRD2, BRD4, BRD7, BRD9, BST2, BTF3, BTG1, BTG2, BTG3, BTN3A2, BUB3, BUD31, BZW1, C11orf58, C12orf57, C12orf75, C19orf53, C6orf62, C9orf78, CACYBP, CALM1, CALM2, CALM3, CALR, CANX, CAP1, CAPZA1, CAPZB, CARD16, CASP4, CASP8, CAST, CBLB, CBX3, CCDC186, CCDC59, CCDC85B, CCDC88C, CCL3, CCL4, CCL4L2, CCL5, CCND2, CCNH, CCNI, CCNL1, CCNT1, CCR7, CCSER2, CCT3, CCT4, CCT6A, CD164, CD2, CD247, CD37, CD3D, CD3E, CD3G, CD44, CD46, CD47, CD48, CD52, CD53, CD55, CD63, CD69, CD7, CD70, CD74, CD79A, CD81, CD83, CD8A, CD8B, CD96, CD99, CDC37, CDC42, CDC42EP3, CDC42SE1, CDC42SE2, CDK12, CDK13, CDK17, CDK2AP2, CDKN1A, CDKN1B, CDV3, CEBPB, CEBPD, CEBPZ, CELF2, CEMIP2, CENPC, CEP350, CFL1, CFLAR, CGGBP1, CHCHD10, CHCHD2, CHD1, CHD2, CHD4, CHMP1B, CHORDC1, CIAO2B, CIB1, CIRBP, CIRSR, CITED2, CLDND1, CLEC2B, CLEC2D, CLIC1, CLINT1, CLK1, CLU, CMC1, CNBP, CNN2, CNOT2, CNOT6L, CNTRL, COMMD6, COPA, COPE, COPS9, CORO1A, COTL1, COX17, COX20, COX4I1, COX5B, COX6A1, COX6B1, COX6C, COX7A2, COX7B, COX7C, COX8A, COXFA4, CREBRF, CREM, CRIP1, CRTAM, CRYBG1, CSDE1, CSNK1A1, CSNK1D, CSRNP1, CST7, CSTB, CTNNB1, CTSC, CTSS, CTSW, CUL3, CUTA, CWC25, CWF19L2, CXCL2, CXCR4, CXCR6, CYBA, CYCS, CYLD, CYRIB, CYTH1, CYTIP, DAD1, DAZAP2, DBI, DCTN6, DDIT3, DDIT4, DDT, DDX17, DDX18, DDX21, DDX24, DDX27, DDX3X, DDX3Y, DDX46, DDX5, DDX6, DEK, DENND4A, DHRS7, DHX36, DIAPH1, DIP2A, DNAJA1, DNAJA4, DNAJB1, DNAJB14, DNAJB4, DNAJB6, DNAJB9, DNAJC1, DNAJC21, DNAJC8, DNTTIP2, DOCK10, DOCK8, DOK2, DRAP1, DSTN, DUSP1, DUSP2, DUSP4, DUSP5, DYNC1H1, DYNLL1, DYNLL2, EDF1, EEF1A1, EEF1B2, EEF1D, EEF2, EFHD2, EGR1, EID1, EIF1, EIF1AX, EIF1B, EIF2S2, EIF3A, EIF3E, EIF3F, EIF3G, EIF3H, EIF3J, EIF3K, EIF3M, EIF4A2, EIF4A3, EIF4B, EIF4G2, EIF5, EIF5A, EIF5B, ELF1, ELL2, ELOB, ELOVL5, EMB, EMD, EML4, EMP3, ENC1, ENO1, ENSA, ENY2, EP300, EPAS1, EPB41, EPC1, EPS15, ERN1, ERO1B, ERP29, ETF1, ETS1, EVI2A, EVI2B, EVL, EWSR1, EZR, FABP5, FAM107B, FAM133B, FAM177A1, FAU, FBXO34, FBXW7, FCGR3A, FCMR, FGFR1OP2, FKBP4, FKBP5, FLNA, FMNL1, FNBP1, FNBP4, FOS, FOSB, FOSL2, FOXN3, FOXP1, FRG1, FRMD4B, FTH1, FTL, FUS, FXR1, FXYD5, FYB1, FYN, G0S2, G3BP1, G3BP2, GABARAPL1, GABARAPL2, GADD45A, GADD45B, GAPDH, GATA3, GBP2, GBP5, GCC2, GGA2, GHITM, GIMAP4, GIMAP7, GLIPR1, GLS, GLUL, GMFG, GNAI2, GNAI3, GNAS, GNB1, GNG2, GNG5, GNL3, GNLY, GNPTAB, GOLGA4, GOLGB1, GPBP1, GPCPD1, GPR171, GPR174, GPR183, GPR65, GPRIN3, GPSM3, GPX4, GRB2, GSPT1, GSTK1, GSTP1, GTF2B, GTF3A, GUK1, GYPC, GZMA, GZMB, GZMH, GZMK, GZMM, H1-10, H1-2, H1-4, H2AC20, H2AJ, H2AX, H2AZ1, H2AZ2, H3-3A, H3-3B, H4C3, HAPSTR1, HBP1, HCLS1, HCST, HECA, HELB, HERPUD1, HEXIM1, HIF1A, HIGD2A, HINT1, HIPK1, HLA-A, HLA-B, HLA-C, HLA-DMA, HLA-DPA1, HLA-DPB1, HLA-DQA1, HLA-DQB1, HLA-DRA, HLA-DRB1, HLA-DRB5, HLA-E, HLA-F, HMGB1, HMGB2, HMGN1, HMGN2, HNRNPA0, HNRNPA1, HNRNPA2B1, HNRNPA3, HNRNPAB, HNRNPC, HNRNPD, HNRNPDL, HNRNPF, HNRNPH1, HNRNPH3, HNRNPK, HNRNPL, HNRNPM, HNRNPR, HNRNPU, HNRNPUL1, HOPX, HP1BP3, HSP90AA1, HSP90AB1, HSP90B1, HSPA1A, HSPA1B, HSPA4, HSPA5, HSPA6, HSPA8, HSPA9, HSPB1, HSPD1, HSPE1, HSPH1, ICAM3, ICOS, ID2, IDI1, IDS, IER2, IER5, IER5L, IFI16, IFITM1, IFITM2, IFITM3, IFNG, IFNGR1, IFRD1, IK, IKZF1, IKZF3, IL10RA, IL2RB, IL2RG, IL32, IL6ST, IL7R, ILF3, INPP5D, INSIG1, INTS6, IQGAP1, IQGAP2, IRF1, IRF2BP2, IRF4, ISCA1, ISCU, ISG15, ISG20, ITGA4, ITGAL, ITGB1, ITGB2, ITK, ITM2A, ITM2B, ITSN2, IVNS1ABP, JAK1, JCHAIN, JMJD1C, JMJD6, JMY, JOSD1, JPT1, JTB, JUN, JUNB, JUND, KANSL1, KAT6A, KDM2A, KDM5A, KDM6B, KHDRBS1, KIF21A, KIF2A, KIF5B, KLF2, KLF3, KLF6, KLRB1, KLRD1, KMT2A, KMT2C, KMT2E, KPNA2, KPNA4, KPNB1, KRAS, KRR1, KRT10, KTN1, LAG3, LAMTOR4, LAMTOR5, LAPTM5, LBH, LBR, LCK, LCP1, LDHA, LDHB, LEPROTL1, LGALS1, LIMD2, LITAF, LMNA, LMO4, LNPEP, LPIN2, LRRFIP1, LSM8, LSP1, LTB, LUC7L, LUC7L3, LY6E, LY9, LYAR, LYST, MACF1, MAF, MANF, MAP1LC3B, MAP3K2, MAP3K8, MAP4K4, MAPK1, MAPK1IP1L, MAPRE2, MARCKSL1, MAT2A, MBNL1, MBP, MCL1, MDM4, MECP2, MED10, MED4, MEF2C, METAP2, METRNL, MGP, MIA3, MIDEAS, MIDN, MIER1, MIF, MKNK2, MOB1A, MOB4, MORF4L1, MORF4L2, MPHOSPH8, MRFAP1, MRPL1, MRPL18, MRPL33, MRPL57, MRPS6, MS4A1, MSN, MT2A, MTCH1, MTDH, MTPN, MXD1, MYADM, MYBL1, MYCBP2, MYH9, MYL12A, MYL12B, MYL6, MYLIP, MZT2A, MZT2B, N4BP1, N4BP2L2, NAA50, NABP1, NACA, NAMPT, NAP1L1, NAP1L4, NASP, NCOA2, NCOA3, NCOR1, NDFIP1, NDUFA1, NDUFA11, NDUFA13, NDUFA2, NDUFA3, NDUFB1, NDUFB11, NDUFB2, NDUFB4, NDUFB8, NDUFS5, NEDD8, NEDD9, NEU1, NFAT5, NFE2L2, NFKB1, NFKB2, NFKBIA, NFKBIZ, NHERF1, NIBAN1, NIPBL, NKG7, NKTR, NOL7, NONO, NOP10, NOP53, NOP56, NOP58, NPM1, NR3C1, NR4A1, NR4A2, NR4A3, NRDC, NSA2, NSD3, NSMCE3, NT5C3A, NUCB2, NUCKS1, NUCLEOLIN, NUDC, NUDT4, NUFIP2, NUP98, OAZ1, OCIAD1, ODC1, ODF2L, OFD1, OGA, OGT, OPTN, ORMDL1, OSBPL8, OST4, OTULIN, P2RY10, P2RY8, PA2G4, PABPC1, PABPC4, PAFAH1B1, PAG1, PAIP2, PAK2, PAPOLA, PARK7, PARP14, PARP8, PAXBP1, PAXX, PBXIP1, PCBP1, PCBP2, PCM1, PCNP, PCSK7, PDCD1, PDCD4, PDCL3, PDE3B, PDE4B, PDE4D, PDE7A, PDIA3, PDIA6, PEBP1, PELI1, PER1, PFDN5, PFKFB3, PFN1, PGK1, PHACTR1, PHF1, PHF20, PHF20L1, PHF3, PHIP, PHLDA1, PIK3IP1, PIK3R1, PIM1, PIM3, PIP4K2A, PITHD1, PITPNC1, PJA2, PLAAT4, PLAC8, PLCG2, PLEK, PLEKHA2, PLIN2, PMAIP1, PNISR, PNN, PNPLA8, PNRC1, PNRC2, POLR1D, POLR2A, POLR2K, POLR2L, POLR3E, POMP, PPDPF, PPHLN1, PPIA, PPIB, PPIG, PPIL4, PPM1K, PPP1CB, PPP1R10, PPP1R12A, PPP1R15A, PPP1R15B, PPP1R2, PPP2CA, PPP2R5C, PPP4R2, PPP4R3A, PRDM1, PRDM2, PRDX1, PRDX2, PRDX6, PRELID1, PRF1, PRKACB, PRKAR1A, PRKAR2A, PRKCB, PRKCH, PRKX, PRMT2, PRMT9, PRNP, PRP4K, PRPF38B, PRPF40A, PRRC2C, PSAP, PSIP1, PSMA1, PSMA3, PSMA7, PSMB1, PSMB9, PSMD8, PSME1, PSME2, PSME4, PTBP3, PTGDS, PTGER4, PTGES3, PTMA, PTP4A1, PTP4A2, PTPN1, PTPN2, PTPN22, PTPN4, PTPN7, PTPRC, PURA, PYHIN1, R3HDM2, RAB11FIP1, RAB14, RAB21, RAB27A, RAB8B, RAB9A, RABAC1, RABGAP1L, RAC1, RAC2, RACK1, RAD21, RALGAPA1, RAN, RANBP2, RAP1A, RAP1B, RAP2B, RASA2, RASGEF1B, RASGRP1, RASSF5, RB1CC1, RBBP6, RBIS, RBL2, RBM25, RBM3, RBM33, RBM38, RBM39, RBM5, RBM6, RBM8A, RBMX, RBX1, RCAN3, REEP5, REL, RESF1, REV3L, RFC1, RGCC, RGS1, RGS2, RHOA, RHOB, RHOH, RICTOR, RILPL2, RIOK3, RIPOR2, RNF115, RNF125, RNF145, RNF149, RNF168, RNF19A, RNF213, RNF7, RNMT, RNPS1, RO60, ROCK1, ROMO1, RORA, RPL10, RPL10A, RPL11, RPL12, RPL13, RPL13A, RPL14, RPL15, RPL17, RPL18, RPL18A, RPL19, RPL21, RPL22, RPL22L1, RPL23, RPL23A, RPL24, RPL26, RPL27, RPL27A, RPL28, RPL29, RPL3, RPL30, RPL31, RPL32, RPL34, RPL35, RPL35A, RPL36, RPL36A, RPL36AL, RPL37, RPL37A, RPL38, RPL39, RPL4, RPL41, RPL5, RPL6, RPL7, RPL7A, RPL7L1, RPL8, RPL9, RPLP0, RPLP1, RPLP2, RPS10, RPS11, RPS12, RPS13, RPS14, RPS15, RPS15A, RPS16, RPS17, RPS18, RPS19, RPS2, RPS20, RPS21, RPS23, RPS24, RPS25, RPS26, RPS27, RPS27A, RPS27L, RPS28, RPS29, RPS3, RPS3A, RPS4X, RPS4Y1, RPS5, RPS6, RPS7, RPS8, RPS9, RPSA, RRBP1, RSBN1, RSBN1L, RSF1, RSL1D1, RSL24D1, RSRC2, RSRP1, RTF1, RTN4, RTRAF, RUNX3, RWDD1, RYBP, S100A10, S100A11, S100A4, S100A6, S1PR4, SACM1L, SAFB2, SAMD3, SAMD9, SAMSN1, SAP18, SAR1A, SARAF, SAT1, SATB1, SBDS, SC5D, SCAF11, SCAND1, SDCBP, SEC14L1, SEC61B, SEC61G, SEC62, SELENOK, SELENOS, SELENOT, SELENOW, SEM1, SEMA4D, SEPTIN2, SEPTIN6, SEPTIN7, SEPTIN9, SERBP1, SERF2, SERINC1, SERINC3, SERP1, SERPINB1, SERPINB9, SERTAD1, SET, SETD2, SETX, SF1, SF3B1, SF3B2, SF3B5, SF3B6, SFPQ, SH2D1A, SH2D2A, SH3BGRL, SH3BGRL3, SH3GLB1, SH3KBP1, SHOC2, SIK3, SIRT7, SKAP1, SKIL, SKP1, SLA, SLA2, SLBP, SLC20A1, SLC25A3, SLC25A5, SLC25A6, SLC2A3, SLC38A1, SLC38A2, SLC3A2, SLC4A7, SLC5A3, SLC7A5, SLFN12L, SLFN5, SLTM, SLU7, SMAP2, SMARCA2, SMARCA5, SMC3, SMC4, SMC5, SMCHD1, SMDT1, SMG1, SNRK, SNRNP200, SNRNP70, SNRPB, SNRPB2, SNRPD2, SNRPD3, SNRPF, SNRPG, SNU13, SNX6, SOCS1, SOCS3, SOD1, SON, SORL1, SP100, SP110, SP140, SPAG9, SPARCL1, SPCS1, SPCS2, SPCS3, SPEN, SPN, SPOCK2, SPON2, SPTAN1, SPTY2D1, SQSTM1, SRGN, SRP14, SRP19, SRP54, SRRM1, SRRM2, SRSF10, SRSF11, SRSF2, SRSF3, SRSF4, SRSF5, SRSF6, SRSF7, SRSF9, SS18L2, SSB, SSBP1, SSR2, SSR3, SSR4, ST13, ST3GAL1, STAG2, STARD7, STAT3, STAT4, STIP1, STK10, STK17A, STK17B, STK4, STOM, STRAP, SUB1, SUGT1, SUMO1, SUMO2, SUPT5H, SURF4, SVIP, SYAP1, SYF2, SYNCRIP, SYNE1, SYNE2, SYNRG, SYTL3, TACC1, TAF15, TAF1D, TAF7, TAGAP, TAGLN2, TANK, TAOK3, TAPBP, TAX1BP1, TBCA, TC2N, TCEA1, TCF25, TCF4, TCP1, TENT4B, TENT5C, TERF1, TERF2IP, TES, TET2, TGFB1, TGFBR2, TGIF1, TGOLN2, THRAP3, TIGIT, TIMP1, TIPARP, TLE4, TLE5, TLN1, TM9SF3, TMA7, TMBIM6, TMEM165, TMEM258, TMEM259, TMEM50A, TMEM59, TMF1, TMSB10, TMSB4X, TMX4, TNFAIP3, TNFAIP8, TNFRSF1B, TNFRSF9, TNFSF9, TNRC6B, TOB1, TOMM20, TOMM7, TOP1, TOPORS, TOX4, TPI1, TPM3, TPM4, TPR, TPT1, TRA2A, TRA2B, TRABD, TRAM1, TRAPPC10, TRAT1, TRIM22, TRIM38, TRIR, TRMT112, TSC22D2, TSC22D3, TSPO, TSPYL1, TSPYL2, TTC14, TTC3, TTN, TUBA1A, TUBA1B, TUBA4A, TUBB4B, TUT4, TUT7, TXN, TXNIP, TYROBP, U2SURP, UBA52, UBALD2, UBB, UBC, UBE2A, UBE2B, UBE2D2, UBE2D3, UBE2H, UBE2I, UBE2K, UBE2S, UBL5, UBR2, UBXN1, UBXN4, UCP2, UFM1, UGP2, UPF2, UPP1, UQCR10, UQCR11, UQCRB, UQCRH, UQCRQ, USP15, USP16, USP34, USP36, USP8, UTRN, UXT, VAMP2, VAMP8, VAPA, VDAC2, VIM, VMP1, VPS13C, VPS37B, VPS4B, WAC, WASF2, WBP11, WIPF1, WNK1, WSB1, WTAP, XBP1, XCL1, XCL2, XRCC5, XRCC6, YBX1, YBX3, YME1L1, YPEL5, YTHDC1, YWHAB, YWHAE, YWHAQ, YWHAZ, YY1, ZBTB1, ZBTB20, ZBTB7A, ZC3H13, ZC3H15, ZC3H18, ZC3HAV1, ZEB2, ZFAND2A, ZFAND5, ZFAND6, ZFC3H1, ZFP36, ZFP36L1, ZFP36L2, ZMYM2, ZNF207, ZNF267, ZNF292, ZNF331, ZNF644, ZNF706, ZRANB2
